Paper: PMC10870072
Source: Rummagene, which extracts columns of genes from supplementary tables. Genes are given as human symbols even where the study used another organism, and not in the table's order.

Column: ADVS-11-2305620-s001.pdf-10-Unnamed_1
Genes (5): HDAC2, CDK2, TP53, CCNE1, TAGLN

Column: ADVS-11-2305620-s001.pdf-11-HDAC2
Genes (5): TAGLN, GAPDH, CDK2, CCNE1, TCEAL1
